Paper: PMC5787431
Source: Rummagene, which extracts columns of genes from supplementary tables. Genes are given as human symbols even where the study used another organism, and not in the table's order.

Column: oncotarget-09-1210-s002.xlsx-Sheet1-Gene_ID
Caption: modulated (both up and down regulated) by more than 5 folds is presented as **Supplementary Table 1**
Genes (368): HOXB4 UTS2B COL6A1 NYNRIN ZNF648 PDLIM3 CEACAM5 PHACTR3 PRSS23 GPRC5A KLHDC7A FOXL2NB CALB1 BTNL9 PAX6 IHO1 USH2A ACAN SEMA3A CHRM2 SHISA6 PRSS53 ZMYND12 RNF207 DMD NPAS2 TOGARAM2 NIM1K HSPE1-MOB4 AIPL1 NTF4 GRAMD1B CYS1 GPR35 BFSP1 NUAK1 RHBDL3 RHOB SERPINI2 ZNF419 ABTB3 ANTXR1 DOCK5 GPR65 RFTN2 MASP1 GAD1 SCN4B KIF21A DSP BTBD3 HES2 ARR3 ARL9 MINDY4 CHRNA4 DTX3 GPRC5B MCEMP1 RIMS1 PLIN5 PGBDF HPGD MEIS3 SLC6A2 CDH12 GBP4 MYO10 DLGAP1 FAM177B CNKSR3 MAGEB17 DPYSL4 AMOT SIM2 CCDC183 PLAAT3 LHX5 P2RX2 MYRFL PRUNE2 CNTN5 ZBTB8A MTTP IFI30 ANPEP IGFN1 LAD1 TNR MARVELD1 PNMA2 FSCN3 GARIN1A SCN2B CCND2 RLN1 EGFL7 THSD7B POU2F3 FTCDNL1 C9orf43 TF CFAP210 KIRREL1 PRF1 PCDH15 CNPY1 STK32B SOX17 AGAP1 SPIN2A ASB9 IL17REL ACTRT3 MPP4 CRHR1 STOX2 ADAMDEC1 NHLH2 ADGRD2 IFIT2 KBTBD7 PRRG4 NXF3 PITPNM3 PTCHD4 LIN7A GPC4 RHO PCSK5 SLC18A1 PATJ ADAM33 MID1 NR5A2 ONECUT3 VWA5B1 TFAP2B C2orf66 CABP7 TCF21 COL5A3 P2RX7 LILRB5 ADAMTS2 ANKRD29 MRAP RP1L1 CYP19A1 MOGAT2 NTRK3 C6orf52 FAM3D THSD4 SKOR2 IGSF21 ALDH1L1 CIMAP2 AGR2 ALLC BCL2L14 VMO1 AK5 SLC13A1 ROPN1L ADH1C ABCD2 CIDEC GRIK3 SERPINC1 ESR1 P2RY2 BMAL1 GPR78 KRT9 DTNA SEMA5A XKR7 HORMAD1 PDZD9 CYP2U1 TNFAIP2 RCN1 PRDM16 GRAMD2B GRM6 SLC38A3 GPC6 TMPRSS6 BIVM DLX1 IFITM10 ZNF469 PTPN21 CELF4 NEXMIF TEX15 CLEC11A GULP1 ZIC4 NKX2-6 SDK1 KAZN FRMD3 GRK1 SLC24A5 KCNN4 CAV2 ZNF521 HSPA1A PTPN5 IMPG2 NPFFR1 WNT2 FN1 FILIP1 C14orf39 SLFN12 ZNF17 TCHH SYNC RIN2 GGTLC1 BOK CDHR1 NUDT4B SLC35F1 GPR150 UTF1 SERPINA10 PTPDC1 ZNF483 ZNF630 NOVA2 GPC5 ADAMTSL3 DOLK APOBEC3H CCDC85A AMIGO3 ERMN VHLL OTOG LPAR4 GPC3 DUSP9 RASL11B NSMCE3 GPM6A HAMP PSORS1C1 PRSS54 POU6F2 SIX4 ADAMTS14 GPC1 LMAN1L TEK PZP GRM2 GLP1R MPPED1 ZDHHC1 CDKL3 STAC2 DOCK1 XKR4 CDK20 S100A7 UNC5B ITGA10 HYDIN NES OCA2 DAAM2 CFAP54 ATCAY SLC24A2 TTC22 OR2B2 PRG2 PDE3A SLC6A5 DHFR MYLK RND3 FAM107A IL12A GDF10 ST6GAL2 CDC42EP1 CT45A2 IQSEC3 CPQ GAL3ST4 CHRM5 VASH2 CNTN6 LGSN GCNT3 PAQR5 HPCAL4 PPP1R14A H4C12 ASXL3 ESRP1 KIF26B ABCA13 RFPL4AL1 MYO16 KCNQ2 SLC7A9 OVOL1 LIMCH1 C19orf33 RHOU SPNS3 PTPRN ADCY4 KBTBD12 CYB561 FAM47E KIF6 LGALS4 C16orf46 PPP1R42 PAK3 CIMAP1B LILRB2 DNAH9 SCN2A NMRAL1 UROC1 PRR23D2 FSTL1 SLC5A7 TPRG1 KLRD1 DKKL1 PTGES3L CXXC4 GNAQ FAM124A PKP3 GOLGA6L1 RGS9BP RBP3 TPH1 TMEM178A ADCY10 KRTDAP TRPM5 EGF FXYD3 CATSPERH ADRA1A CAMK4 CCDC184 PCDH17 ABO ENAM GAS1 PNPLA1 ARHGEF10L CYP17A1 MTMR7 KLF4 AKAP12
